Gene lists read by software from the paper's tables and supplementary files (Rummagene). Names were converted to human gene symbols, whatever the organism studied; row order is not kept.

Genes (7): ELOVL7, FZD5, GJB6, ALKAL1, LGSN, SLC39A8, AMACR
Column: jaa-16-135.nxml--Regulated_Gene_s
Caption: in Figure S2. The effects of obesity-associated SNPs on poorly-controlled asthma are shown in **Table 3**  Genetic Model of Obese-Associated SNPs and Poorly-Controlled Asthma (Only Show Results with p-values <0.05)RMOR (95% CI)FZD5RP11-475B2.1ELOVL7DEPDC1BERCC8-LGSNALKAL1GJB6LINC01273TMEM189RP11-112L6.3CEBPB-AS1UBE2V1SLC39A8

Paper: PMC9875574
